Paper: PMC8276133
Gene lists read by software from the paper's tables and supplementary files (Rummagene). Names were converted to human gene symbols, whatever the organism studied; row order is not kept.

Column: Data_Sheet_1.docx-0-Human_Glial_Gene
Caption: contamination. Primer sequences, genome annotations, annealing temperatures, and expected product sizes are listed in **Supplementary Table 2**  Click here for additional data file
Genes (63): SLC25A18 PDK4 CBS LONRF3 PRODH GLDC CTH SOX9 GRIN2C EGFR THRSP ATP1A2 PLCD4 AGT TLR3 GLI3 PBXIP1 PLA2G7 TMEM47 ID4 SLC7A10 TTPA FZD2 CHRDL1 ALDOC FMO1 TNC GJB6 ACOT11 BMPR1B SLC4A4 MERTK EZR AQP4 HTRA1 F3 SLC15A2 VCAM1 SLC1A3 NHERF1 GFAP PAPSS2 FGFR3 PPP1R3G CCDC80 RFX4 GJA1 SLC14A1 SLC1A2 EVA1A HAPLN1 ADHFE1 MLC1 ACSBG1 PPP1R3C CYBRD1 ALDH1L1 MGST1 DIO2 NTSR2 CLDN10 EMP2 SLC39A12
